Paper: PMC11848209
Source: Rummagene, which extracts columns of genes from supplementary tables. Genes are given as human symbols even where the study used another organism, and not in the table's order.

Column: CB-006-D4CB00287C.nxml-Table_2-Protein
Genes (16): ADAR, BRIP1, CIRBP, DDX1, DDX21, DDX24, DHX36, DHX9, FUS, MAZ, PARP1, RBM22, SMARCA4, TARDBP, TTF2, UHRF1
